Gene lists read by software from the paper's tables and supplementary files (Rummagene). Names were converted to human gene symbols, whatever the organism studied; row order is not kept.

Genes (169): ADH1B AGT AHSG ALB ALDH4A1 APCS APOA1 APOA2 APOB APOC2 APOC3 ARHGAP9 ARHGDIB ATP2A3 ATP5MG AZGP1 BHLHE40 C5AR1 C9 CALD1 CBS CCDC69 CCDC80 CCN1 CCR7 CD4 CDH11 CDH13 CFB CLIC1 CNOT7 COL10A1 COL11A1 COL12A1 COL1A1 COL1A2 COL5A1 COL6A1 COMP CORO1A CP CPS1 CRISPLD2 CYP1A2 CYP27A1 CYP2B6 CYP2E1 CYP3A4 CYP3A5 DNAJB5 EEF2 EFTUD2 EHD2 EPHX1 FAU FGA FGB FGG FSTL1 GREM1 H2AC8 H2BC5 H4C5 HDGF HP HTRA3 IGH IL23A INHBA ITGA11 ITGAX ITIH1 ITIH2 ITIH3 ITIH4 IVNS1ABP JCHAIN KHSRP KNG1 LGALS1 LSAMP MACROH2A1 MGST1 MORF4L2 MRFAP1 MRPL42 MRPS24 MYL9 NEURL1 NR4A1 NRP2 OLFML2B ORM1 OSBPL5 OST4 PALLD PAPOLA PAPSS1 PBLD PCK1 PIK3C2A PIK3IP1 PLK3 PLOD2 POM121C POSTN PTGDS PTK7 PTPN2 RACK1 RBM17 RBP4 ROR2 RPL11 RPL14 RPL28 RPL36A RPL37A RPL4 RPL41 RPL5 RPS15A RPS29 RPS3 RTL8C SELENOP SERP1 SERPINA1 SERPINA3 SERPINA6 SERPINC1 SERPINE1 SH3PXD2B SLC13A5 SLC25A47 SLC25A6 SMAP2 SMARCE1 SNW1 SPARC SPINT1 STK25 STON1 SULF1 SYNCRIP SYTL4 TAGLN TAPBP TCF7 TF TGFBI THBS2 TIMP2 TMBIM6 TSC22D3 TTC39C TUBB4B UBA52 UBE2N UGT2B4 UPF3A UXT VCAN VIM VNN1 VTN WAC WIPF1 YWHAB
Column: main.nxml--Gene
Caption: upregulation of adaptive immune response genes. Moreover, a 174-gene classifier (genes are listed in **Supplementary Table 2**)  eCCA Classifier Containing 174 GenesORM1FGAALBHPAPOA2AGTITIH3ITIH2SERPINA6ITIH4FGGPCK1VTNSLC25A47FGBAZGP1SERPINA1SERPINC1SLC13A5ITIH1KNG1CYP27A1MGST1CYP2B6PBLDAPOC2APOC3AHSGC9ALDH4A1CFBAPOBADH1BTFCYP3A4APOA1CYP2E1VNN1SEPP1SERPINA3APCSEPHX1CBSRBP4UGT2B4CPCYP1A2CPS1TTC39CCYP3A5RPL28RPL37ASTAG3L2WACCLIC1RPS3POM121CPIK3C2ASTAG3L3YWHABRPL11EEF2PTPN2RPL36ASERP1EFTUD2CNOT7STK25UXTRPL41RPS29TMBIM66-MarHDGFPAPOLAGNB2L1SYNCRIPATP5LMRPL42FAUKHSRPSPINT1RPL4RBM17RPL14SMARCE1MORF4L2MRPS24UBE2NUBA52OST4TAPBPH2AFYRPS15ASLC25A6UPF3ARPL5SNW1TUBB2CMRFAP1POSTNTHBS2SYTL4NRP2INHBANEURLCOL1A1COL12A1OLFML2BSPARCCOL10A1CDH11TAGLNBHLHE40ITGA11VCANMYL9CALD1STON1GREM1LGALS1VIMTGFBICOMPHTRA3FAM127ACOL11A1CCDC80EHD2OSBPL5COL5A1PALLDWIPF1IVNS1ABPSULF1TIMP2SH3PXD2BFSTL1C5AR1COL6A1PTK7PLOD2DNAJB5CDH13CRISPLD2PLK3COL1A2ROR2SERPINE1LSAMPIGHIGHA1PIK3IP1CORO1AIGJATP2A3ARHGDIBIGHMPTGDSHIST1H2AESMAP2PAPSS1ITGAXCD4IL23AARHGAP9CCDC69HIST1H2BDCCR7CYR61NR4A1HIST1H4ETSC22D3TCF7

Paper: PMC9043309
